Paper: PMC9842754
Source: Rummagene, which extracts columns of genes from supplementary tables. Genes are given as human symbols even where the study used another organism, and not in the table's order.

Column: 41598_2023_Article_27859.nxml--Antibody
Caption: sections (6 µm) were deparaffinized, hydrated and conducted for antigen retrieval by autoclaving in **1**  Primary antibody listERαPGRMKI67MUC1pSTAT3KRT8ALOX15SNAI1CDH1
Genes (7): ALOX15, CDH1, KRT8, MKI67, MUC1, PGR, SNAI1
